Paper: PMC6625062
Gene lists read by software from the paper's tables and supplementary files (Rummagene). Names were converted to human gene symbols, whatever the organism studied; row order is not kept.

Column: 40425_2019_659_MOESM1_ESM.docx-0-gene
Caption: the target region [26]. Within the target region, common single nucleotide variants (AF ≥ **1**)  Assays, either commercially available or individually designed. (DOCX 16 kb)
Genes (9): JAK2, MAP2K1, NRAS, CDK4, BRAF, KRAS, GNAQ, NF1, STAT1
